Paper: PMC8924075
Gene lists read by software from the paper's tables and supplementary files (Rummagene). Names were converted to human gene symbols, whatever the organism studied; row order is not kept.

Column: Table1.docx-0-Name
Caption: Click here for additional data file
Genes (10): GNG2, FBXW7, GNB1, RBX1, CDC5L, HSPA8, GNG3, GNB5, UBE2M, DYNC1H1

Column: fcell-09-825729.nxml--Gene
Caption: gene, 17 genes showed a high level of AD relevance (CFG score = 4, **Table 1**)  CFG analysis of the candidate genes in AlzData database—APP, PSEN1MAPTPSEN2PSEN2, MAPTPSEN1APP
Genes (17): MEF2C, LRIG1, UBE2N, NPTX2, IFNGR1, RHOG, RTN1, IFITM3, EPHA4, CLU, TGFBR3, MARK1, TRHR, PLEKHA7, HSBP1, MYT1L, IQGAP1
